Gene lists read by software from the paper's tables and supplementary files (Rummagene). Names were converted to human gene symbols, whatever the organism studied; row order is not kept.

Genes (10): HBA1 HBA2 HBB HIF3A NUCLEOLIN PAPLN RGS5 SERGEF SLC14A1 ZNF622
Column: main.nxml--gene_name
Caption: controls, in fact, only 10 coding mRNA e 1 lncRNA have been found altered (**Table 2**)  Differentially expressed genes in COVID-19 group respect to controls. Gene name and measured log2FC are reported for each transcript. Only transcripts with |log2(disease sample/healthy control)|≥1. In rtPCR validation column, validation tissue is reported for selected transcriptsSLC14A1HIF3APAPLNRGS5SERGEFNCLZNF622HBA2HBBHBA1CTB-36O1.7

Paper: PMC8132498
